Paper: PMC11590151
Gene lists read by software from the paper's tables and supplementary files (Rummagene). Names were converted to human gene symbols, whatever the organism studied; row order is not kept.

Column: sj-docx-1-dhj-10.1177_20552076241294101.docx-0-Clinic; sj-docx-1-dhj-10.1177_20552076241294101.docx-2-Clinic; sj-docx-1-dhj-10.1177_20552076241294101.docx-4-Clinic; sj-docx-1-dhj-10.1177_20552076241294101.docx-6-Clinic; sj-docx-1-dhj-10.1177_20552076241294101.docx-8-Clinic
Genes (6): C3, C6, C5, C2, C4A, C7
